Paper: PMC10959821
Gene lists read by software from the paper's tables and supplementary files (Rummagene). Names were converted to human gene symbols, whatever the organism studied; row order is not kept.

Column: VMS3-10-e1428.nxml-TABLE_4-Unnamed_0
Genes (6): CLIC1 GPANK1 MSH5 PRB3 BAG6 C6orf47
